Paper: PMC11846991
Gene lists read by software from the paper's tables and supplementary files (Rummagene). Names were converted to human gene symbols, whatever the organism studied; row order is not kept.

Column: 41598_2025_90195_MOESM1_ESM.pdf-6-Unnamed_6
Genes (54): DLG5 ALDH2 MAP3K7CL B4GALT1 GPAM GGT1 MLXIPL AKNA FUT2 ABCB11 NOTCH4 FNDC9 SHROOM3 DMTN LMTK2 CYP3A7 TRIM5 BPTF EPHA2 DENND2B PNPLA3 RORA MYO1B SYNJ2 JMJD1C LITAF EFHD1 ZNF827 GOT1 PALMD HGFAC HSD17B13 GCKR PKN3 PANX1 ASRGL1 CPS1 S1PR2 SERINC2 ABCB4 HLA-C MRC1 STN1 CYP26A1 SIGLEC1 CD36 HNF1B CSF1 AFF1 TMEM248 TM4SF4 ITGA1 HLA-DQA2 HNF1A

Column: 41598_2025_90195_MOESM1_ESM.pdf-7-Unnamed_5
Genes (84): ATF1 DNASE1 ADAMTS7 S1PR2 SLC2A4 SPTLC3 PEPD NLRP3 IL32 EFHD1 APOL3 TENM4 HKDC1 JARID2 AHNAK HMBS HNF1B PNPLA3 AHCY FRAT1 SLC12A8 OSGIN1 ABO SHROOM3 SOX7 HGFAC ITGA1 TMEM147 XK EYA2 GK5 GSTM1 EYA1 SOX6 USP35 ALDH1L1 PTGES3 TMPRSS11E MAST3 PTTG1IP TRIB1 LRRC8E KCNJ2 TNPO1 ANO5 FTO CAMK2G RREB1 ZNF827 KRAS NIPSNAP2 IFT80 CFL2 APOH PKN2 PRUNE1 RAC1 MEF2D MLH1 ZNF90 CDH6 MPHOSPH9 FNBP1L AKNA TRIM5 RORA MAFF CHEK2 NDRG4 MMP15 FCGR2C ARHGEF19 SRP14 RPS26 FAM222B FRMD8 TNFRSF10B PIK3R1 STARD10 CFH DLG5 ETV6 MAPK10 MAP1S

Column: 41598_2025_90195_MOESM1_ESM.pdf-8-LIPA
Genes (84): DMRTA2 STAG1 THBS1 GSS ZGPAT PIK3AP1 RPL21 DEF6 KLRC2 VEGFB MSL2 TJP3 COBLL1 SMCO4 DHRS9 DMTN MBNL1 ABCG8 OR4C12 TM6SF2 POM121C NRIP1 CYP4F2 SKI SLCO1B3 LEPR RSPO3 E2F3 GPAM SLX4IP DYNLRB2 GNMT GPT NDUFAF6 L3MBTL3 A1CF TMC4 HSPA4 MSRA SLC30A10 ETV5 PANX1 PLEKHA3 PPARG PLA2G12B PMFBP1 ARHGEF28 EFNA5 FOXN2 VEGFA SUGP1 ZBTB7C EFNA1 NYNRIN ATP8B1 CASP10 CYFIP2 DCAF5 CDK6 MET FCSK P2RX7 AGBL2 ARID1A ANPEP MFHAS1 MYCT1 USP3 FBXL17 MLIP IL32 XK MTTP TBL2 PXMP4 SNX5 ABHD12 NEDD4L SERPINA1 INSR MAFB SLC2A2 TOR1B TARS2

Column: 41598_2025_90195_MOESM1_ESM.pdf-10-Unnamed_5
Genes (67): CEBPG CCDC97 SOX17 PKN2 DLG5 EFHD1 CDH6 BPTF ADGRL2 TRIB1 SSH1 ITGA1 A1CF DYNLRB2 GUCD1 PTTG1IP LRRC75B EHF CYFIP2 CUX2 MET NEDD4L RASIP1 EFNA1 ABCC2 HNF1B AHNAK EPM2AIP1 SERTAD2 LITAF DMTN FCRLA SLCO1B3 MYO1B TENM2 HSPA12B EXOC3L4 UGT2B15 SGSM1 ARHGEF19 ZNF827 PEPD HGFAC TOP1 PIWIL3 ATP8B1 MMP15 IFT80 PKN3 TP53INP1 GGT1 COLEC11 XK RORC CD276 MLXIPL GSTT4 SLC2A2 JOSD1 RORA FCHO1 EFNA5 ABO GCKR SIGLEC1 ACTG1 RHPN2

Column: 41598_2025_90195_MOESM1_ESM.pdf-11-PPARG
Genes (68): NUAK1 STAG1 KMT2A CTXND2 TBX3 PRPF3 METAP2 BICC1 COBLL1 RREB1 DAP3 ANXA3 CALD1 AAMP DNMT3B CHEK2 CATSPER2 AKR1A1 TENM4 RBMS3 SALL1 SPINT2 CYP7A1 COA8 KRAS ASAP3 CYP2W1 EHBP1 SOX7 NR1I2 ILRUN MYCT1 TM4SF4 IQCN DHRS9 COLEC10 PGAP6 ZNF747 SEPTIN9 MYLK PARD3 NBEAL2 KALRN CREB5 HEMK2 NF1 CABIN1 ENAH PROX1 L3MBTL3 ELP6 ADAM30 CDK6 CDK18 HNF4G FOXN2 COL4A1 SENP8 EPHA1 RWDD2B DSCAM USP3 CEPT1 CYP26A1 GYS2 COX6A1 HSPA4 NAT2

Column: 41598_2025_90195_MOESM1_ESM.pdf-12-H1F0
Genes (78): OR9Q1 UBE2L3 RIC1 KLF15 ARHGEF15 GTF2E2 DCAF4 FPR3 HAX1 HMGB1 PRMT6 SKI MARVELD3 ELF1 FAF1 PROSER2 FST ZMIZ2 TTC34 POM121C PBRM1 SLC39A8 PIK3AP1 EXD2 TP53BP2 NLRC3 ARAP2 EVA1A UBR1 SRP14 UBASH3B LAG3 RSPO3 DDRGK1 SLC9A4 XK CAMK2G LACTBL1 C3 H1-0 PALM3 FGFR2 TMPRSS2 MAPRE3 SIGLEC1 PIK3R3 NRBF2 SEC16B CNOT4 SLC2A4RG APOE PMFBP1 BCL2 FAM53B LIN7A KRT8 ZGPAT KDF1 PARVB BCL2L11 SLC22A1 SLF2 FLACC1 POC1B-GALNT4 PTPN3 ZBTB7C IQGAP2 FUT6 SIPA1L3 CNKSR3 SH3YL1 SLBP RPL31 GALNT6 MCC ADH1B TAL1 TNPO1

Column: 41598_2025_90195_MOESM1_ESM.pdf-13-GALNT3
Genes (71): DNAJC16 NTSR1 TRPM7 NR1H4 CYTH1 RASSF5 HHIP ZFHX3 SEMA6D PIP4K2B ATP5MC1 SLC16A12 NECTIN2 MPRIP TMEM98 MYZAP NFIB IKZF3 PGCKA1 CYP19A1 SBNO1 UNK MGAT1 GOSR1 PTEN CELF1 TNFSF14 CENPW ACE ST3GAL4 BIRC6 SERPINA1 PIK3R1 CCND1 ANK3 MLXIP MSH6 NR2E3 NFKBIB BCL2 EVA1C YES1 MARCHF8 FGF1 ETV3L ICAM1 LIPC FCGRT MTA3 BICRA FAM227B SEMA4B CYP2C18 GCK BHMT TCF12 GLIS3 SDC1 KLF5 FRAT2 THADA FAM241A THBS1 PACS1 KLHDC7A PPP2R3A XK S1PR2 ADAMTS1 COPS2 SBF1

Column: 41598_2025_90195_MOESM1_ESM.pdf-14-Unnamed_5
Genes (73): PTAFR LEKR1 MTTP OBSCN CSF1 TCF7L1 ABCG8 THADA SLC39A8 PPARG EPRS1 FCGR2B PTPRC MCL1 NLRP3 ABCB11 SPC25 TNFSF10 EFHD1 IRS1 P4HA2 RBPJ RGL1 SKIL KIF1B SYN2 HTT EPS8L3 TTN MERTK LEPR DENND2D HAAO CALCRL ZNF827 PKN2 COBLL1 NCEH1 KPNA4 CTLA4 WWC2 PPARGC1A HSD17B13 FBXO11 SNX24 CACNA1S ZC3H11B FGGY FYCO1 ARHGEF19 PDHB IL38 SH3TC1 DNAJC13 CNTN2 MTARC1 GCKR HSD17B11 SHROOM3 NPAS2 PDGFC ZNF638 FOSL2 FAM13A DIPK1A FCGR3A CFH GPR157 MTOR MBNL1 ARHGEF33 ARHGAP29 ATG7

Column: 41598_2025_90195_MOESM1_ESM.pdf-18-Ensembl_GeneID; 41598_2025_90195_MOESM1_ESM.pdf-18-Gene
Genes (26): TRAFD1 ECEL1 LATS1 SAMM50 ABCB11 SLC5A4 HECTD4 MAF1 NEIL1 EPB41L4B ALPI CYP2A6 PTPN11 NUP43 P2RX7 PTPN9 EFHD1 PNPLA3 BRAP LRP11 SH2B3 NAA25 ALDH2 ATXN2 IMP3 SNUPN

Column: 41598_2025_90195_MOESM1_ESM.pdf-19-Ensembl_GeneID
Genes (34): NUP43 CISH MYL2 BTNL2 SIN3A ADA EPB41L4B CYP2A6 ZNF836 H2BC4 KLHL8 NAA25 NEIL1 ENAM P2RX7 H1-6 H2AC6 IMP3 H4C3 SAMM50 LATS1 SH2B3 BRAP MUSTN1 GRM2 SNUPN CSF1 PNPLA3 ATXN2 ITIH4 CCDC63 PTPN9 GPHN MAN2C1

Column: 41598_2025_90195_MOESM1_ESM.pdf-19-Gene
Genes (34): NEIL1 CYP2A6 SNUPN ZNF836 GRM2 IMP3 CCDC63 ENAM GPHN SIN3A MAN2C1 MRC1 EPB41L4B PNPLA3 CSF1 SAMM50 KLHL8 SH2B3 H4C3 CISH P2RX7 H1-6 NAA25 PTPN9 MUSTN1 BRAP MYL2 ITIH4 ADA LATS1 BTNL2 ATXN2 NUP43 H2AC6

Column: 41598_2025_90195_MOESM1_ESM.pdf-20-Ensembl_GeneID; 41598_2025_90195_MOESM1_ESM.pdf-20-Gene
Genes (31): SGSM1 LRRC75B BRAP MYL2 ZNF512 OASL CABIN1 CHCHD10 VPREB3 LSM11 KIAA1671 BCL7B C12orf43 HMGN2 GCKR SMARCB1 MLXIPL SPPL3 SUSD2 MMP11 HNF1A C22orf15 SPATA31H1 ZNF827 SNRPD3 GGT1 CCDC63 TBL2 DENND1C TRAFD1 TMEM106C
